Paper: PMC11616302 (part 1 of 2)
Gene lists read by software from the paper's tables and supplementary files (Rummagene). Names were converted to human gene symbols, whatever the organism studied; row order is not kept.

Column: 12967_2024_5921_MOESM11_ESM.xlsx-del_genes_conf_90-1p36_21
Genes (9): PRAMEF4, PRAMEF6, PRAMEF2, PRAMEF10, HNRNPCL1, PRAMEF22, PRAMEF7, PRAMEF11, PRAMEF8

Column: 12967_2024_5921_MOESM11_ESM.xlsx-del_genes_conf_90-2q37_1
Genes (6): ALPG, PRSS56, CHRND, ALPP, ECEL1, ALPI

Column: 12967_2024_5921_MOESM11_ESM.xlsx-del_genes_conf_90-10q26_3
Genes (5): NKX6-2, CFAP46, UTF1, KNDC1, ADGRA1

Column: 12967_2024_5921_MOESM11_ESM.xlsx-del_genes_conf_90-17q12
Genes (293): KRTAP1-1, ACBD4, SPMAP1, FBXO47, CCL3L1, ORMDL3, RAD51D, MPP2, CCR10, SPACA3, PIGW, RND2, RPL19, TBC1D3C, GHDC, UNC45B, KRT24, CCL14, ARHGAP27, RARA, ITGA2B, STAT5A, PLEKHH3, ASB16, KRT15, ERBB2, KRTAP2-4, KLHL10, CCL4L1, NLE1, FAM171A2, STARD3, ETV4, KRTAP17-1, CCDC43, MIEN1, GAS2L2, SRCIN1, AARSD1, KRTAP3-1, RDM1, KRTAP4-12, AP2B1, CISD3, KRT35, SOCS7, KRT37, HNF1B, SLC25A39, TBC1D3, CNTNAP1, KRT222, KRTAP4-1, GFAP, KRTAP1-3, NKIRAS2, STAT5B, HSD17B1, PLEKHM1, PGAP3, CCL3, PNMT, VAT1, GSDMA, MYO19, KRTAP9-8, KRTAP4-4, IKZF3, KRTAP9-3, CFAP97D1, STH, KRT34, NAGS, KRTAP4-2, KRT12, ZPBP2, CCL4, KRTAP4-9, CWC25, ZNF830, RFFL, CCL18, TMEM132E, TCAP, KRT20, IGFBP4, SLFN14, MSL1, TNS4, AOC3, G6PC3, MMP28, GJD3, SLFN5, KRT32, DUSP14, FMNL1, EZH1, COASY, KRTAP4-11, SOST, PPY, KRTAP2-1, CAVIN1, GRN, KRT10, STAT3, VPS25, KRTAP3-3, KRT23, RUNDC1, NBR1, SPATA32, CCL7, KRT36, KRTAP16-1, CCL23, MLLT6, KRT33B, TBC1D3B, CCT6B, CACNB1, TUBG2, CCL8, RUNDC3A, KRT14, KRT31, TADA2A, TMUB2, CCL16, KRT17, MEOX1, HIGD1B, NAGLU, EPOP, TAF15, PEX12, CSF3, RAMP2, RPL27, GPR179, KRTAP9-1, CNTD1, KRT28, ODAD4, P3H4, NMT1, KRT16, PPP1R1B, KRTAP2-2, KRT26, DHX8, CCL15, MRPL45, GAST, KIF18B, HEXIM1, ASIC2, SLFN12, KRTAP4-8, CASC3, KRTAP9-4, BRCA1, LHX1, ACACA, KRT38, TMEM106A, MPP3, PLXDC1, FNDC8, GJC1, KRTAP9-9, KAT2A, RAPGEFL1, SLFN12L, KRTAP9-2, DHX58, TBC1D3G, GSDMB, TBC1D3F, LSM12, KRTAP3-2, HEXIM2, SPPL2C, IFI35, SLFN13, ARL5C, ARHGAP23, WNK4, CCR7, ATXN7L3, MED24, C1QL1, KRTAP4-6, SLC4A1, CCL1, CNP, SMARCE1, RASL10B, HAP1, MEIOC, SYNRG, GGNBP2, KRT40, PIP4K2B, NR1D1, DUSP3, FZD2, CD300LG, CCL11, PCGF2, MRM1, LIG3, G6PC1, CCL2, PGBDF, ZNHIT3, CCL13, EIF1, CDC6, THRA, COA3, CCL5, DDX52, MED1, RAB5C, KRT13, STAC2, KRTAP4-5, KRTAP4-7, MAP3K14, DNAJC7, ZNF385C, HSPB9, PSMB3, FKBP10, DNAAF19, KRT19, RPL23, LYZL6, MLX, DHRS11, HROB, C17orf78, NT5C3B, AATF, BECN1, GPATCH8, EFTUD2, LASP1, SLFN11, CRHR1, PYY, KRT33A, FBXL20, KLHL11, KRT25, CCL3L3, PSMC3IP, SLC35G3, KRTAP1-5, LRRC3C, KCNH4, GRB7, PLCD3, AOC2, HDAC5, RETREG3, TBC1D3H, TMEM101, HCRT, JUP, TMEM98, TUBG1, HEATR9, PSMD3, ACLY, NEUROD2, KRT27, CDK12, TOP2A, PSME3, DCAKD, UBTF, ARL4D, ADAM11, ATP6V0A1, WIPF2, CCL4L2, KRT9, KRT39, KRTAP4-3, DBF4B

Column: 12967_2024_5921_MOESM11_ESM.xlsx-del_genes_conf_90-7q36_1
Genes (44): NOS3, GIMAP8, CHPF2, ASIC3, GIMAP6, CRYGN, TMEM176A, ZNF862, ABCB8, SLC4A2, PRKAG2, LRRC61, KCNH2, GIMAP1-GIMAP5, GALNT11, ACTR3C, XRCC2, GIMAP1, WDR86, ATP6V0E2, RARRES2, GIMAP7, AGAP3, ZNF775, GIMAP2, ACTR3B, ASB10, GIMAP5, TMUB1, REPIN1, RHEB, ZNF467, GBX1, KMT2C, NUB1, CDK5, ATG9B, GIMAP4, FASTK, LOC728743, TMEM176B, ABCF2, GALNTL5, SMARCD3

Column: 12967_2024_5921_MOESM11_ESM.xlsx-del_genes_conf_90-19p13_2
Genes (9): OR7G3, OR7G2, MBD3L1, MUC16, ACTL9, OR7G1, ZNF558, OR2Z1, OR1M1

Column: 12967_2024_5921_MOESM11_ESM.xlsx-del_genes_conf_90-17p13_3
Genes (16): OR1D4, OR1E1, OR1A1, OR1D2, OR1E2, OR3A2, OR3A3, OR1A2, OR1D5, TRPV1, SPATA22, OR3A1, OR1G1, ASPA, SHPK, TRPV3

Column: 12967_2024_5921_MOESM11_ESM.xlsx-del_genes_conf_90-19q13_42
Genes (8): KIR2DS4, KIR3DL3, KIR2DL4, KIR2DL3, LILRB4, KIR2DL1, LILRB1, KIR3DL1

Column: 12967_2024_5921_MOESM11_ESM.xlsx-del_genes_conf_90-6q27
Genes (7): FRMD1, WDR27, KIF25, THBS2, SMOC2, DACT2, C6orf120

Column: 12967_2024_5921_MOESM11_ESM.xlsx-del_genes_conf_90-6p21_2
Genes (7): LRFN2, TSPO2, DAAM2, OARD1, MOCS1, APOBEC2, UNC5CL

Column: 12967_2024_5921_MOESM11_ESM.xlsx-del_genes_conf_90-13q34
Genes (5): TUBGCP3, TEX29, SOX1, ARHGEF7, SPACA7

Column: 12967_2024_5921_MOESM11_ESM.xlsx-del_genes_conf_90-2q37_1_1; 12967_2024_5921_MOESM11_ESM.xlsx-del_genes_conf_90-2p11_1
Genes (1183): ST6GAL2, CALM2, NTSR2, SMARCAL1, PAPOLG, TRABD2A, SLC9A4, LNPK, UGT1A9, MBD5, RABL2A, PLGLB2, TTLL4, FMNL2, STAMBP, CPO, FAHD2A, RNF181, LHCGR, CAB39, WBP1, RNF149, TRAPPC12, FASTKD1, ZNG1B, CXCR2, NOSTRIN, SPOPL, TMEM87B, KCNK3, FABP1, CEP68, OR6B2, ABCG5, MTERF4, INO80B, SDC1, ZNF142, RAB6C, CNPPD1, MARCO, RBMS1, CAMKMT, HOXD12, EIF2AK2, FAP, DBI, COQ10B, DUSP2, METTL8, CTLA4, SERTAD2, MAP3K19, REG1B, COX7A2L, ZEB2, REEP1, MRPS9, HOXD8, UBXN4, AAMP, SOS1, TFCP2L1, POTEF, TMEM127, RAB10, C2orf66, MAP2, RETREG2, GPR75, TMEM178A, CCT4, NYAP2, SEPTIN10, DHRS9, SUCLG1, WDFY1, HS1BP3, GPBAR1, ANKRD30BL, PECR, KCNK12, DLX2, TMEM185B, SMYD1, ZNF638, NXPH2, TEX44, INHBB, SLC9A2, ASB1, PDCL3, B3GALT1, MCEE, MSH6, SH2D6, TNS1, NOTO, NAB1, SLC39A10, LIMS3, GKN2, RUFY4, GEMIN6, MITD1, IL1RN, PDK1, SOWAHC, SCG2, RANBP2, ANKRD44, LBH, RND3, RFX8, PLCL1, R3HDM1, FARSB, LYPD6B, KIF1A, SLC19A3, SLC11A1, SLC30A3, SPATA31H1, TRIB2, KCNH7, UGT1A5, SCN1A, BIRC6, IL37, HOXD9, RGPD8, ACVR1C, INO80D, UGT1A3, GCC2, MERTK, TLK1, DNAJB2, GLI2, RAPGEF4, GYPC, MOB1A, LDAH, ARID5A, ASB18, PRKCE, SLC35F6, TRIM43, ASAP2, TTC27, IRS1, GDF7, SOCS5, NT5C1B-RDH14, PMS1, MRPL53, NLRC4, BOLL, GMCL1, C2orf15, EPB41L5, SMYD5, IL1R1, PNPT1, CYP20A1, FTCDNL1, MCM6, FHL2, PPP1R21, IL36A, COL4A3, SULT1C4, ALMS1, EXOC6B, LRP2, TNFAIP6, OLA1, RBM44, XDH, PAX8, CRYGA, LCLAT1, PPP3R1, RPL31, PLCD4, PIKFYVE, OXER1, ASTL, TSGA10, DYTN, PCGF1, THAP4, TXNDC9, TSN, KIF3C, C2orf42, CDC42EP3, C1D, HECW2, MEMO1, ECEL1, NAT8, CCDC141, HSPE1-MOB4, MSL3B, DDX1, BARD1, ACADL, ATRAID, NRP2, M1AP, DUSP19, HIBCH, CHRNA1, DTYMK, FAM161A, ORC2, ANTXR1, PTPRN, OST4, COL3A1, DPP10, VWA3B, WDR54, PPIL3, GALNT14, CHPF, SLC4A5, C2orf81, CIB4, CAPN13, NDUFAF7, SP140L, DNAJC5G, VAMP5, LONRF2, XIRP2, GPAT2, ATL2, EPCAM, SF3B6, USP34, SLC5A7, UPP2, EEF1B2, ANKRD39, RPIA, OSBPL6, SOX11, RFTN2, PHOSPHO2-KLHL23, ITPRIPL1, RHBDD1, NEUROD1, MOGS, PTRHD1, CGREF1, LRRTM4, GPR55, DLX1, TANC1, SLC35F5, ARHGEF4, NOL10, KCNG3, RNF103-CHMP3, FASTKD2, CD207, SPRED2, SP140, GPR148, DDX18, RBM45, NIFK, MORN2, EML4, NCK2, C2orf69, BMPR2, GLB1L, CRIM1, KDM3A, EIF2AK3, ZC3H15, TTC7A, CHMP3, SCN2A, CREB1, FZD5, ANKRD36, ITGA6, CNTNAP5, GPR45, ZFP36L2, DGKD, DOCK10, RPE, MAP4K4, SLC30A6, ADAM17, PPP1CB, PRR21, RPS7, YIPF4, HSPD1, MSH2, PPIG, SULT6B1, PARD3B, ZNF385B, ARL5A, MFSD2B, USP39, TSLIG3A, MGAT4A, PSMD1, E2F6, NCAPH, NCKAP5, SRBD1, PPP1R1C, FOXN2, CIMIP5, TIGD1, RSAD2, IGFBP2, HOXD4, SLC1A4, TRPM8, BCL11A, CCDC148, HADHB, ZSWIM2, LBX2, TANK, RPL37A, CLK1, GBX2, CRYGC, ING5, UNC50, CMPK2, SPTBN1, HK2, PRPF40A, ABHD1, RMDN2, MXD1, RRM2, SPP2, NEB, PREPL, CFC1B, WNT10A, NMI, EHD3, POLE4, ID2, REG3A, TYW5, LTBP1, STK25, ALPG, RAD51AP2, PREB, TGFA, MYO1B, MAP3K20, ADRA2B, TRIP12, SP9, PTPN18, CFLAR, NMUR1, ABCA12, FLACC1, INPP4A, ASNSD1, BUB1, TIA1, SLC25A12, AFF3, DQX1, TEKT4, FAM117B, GAD1, PCBP1, PUM2, SNRNP200, CCDC138, DYNC2LI1, CFC1, APLF, GTF3C2, HOXD13, MTHFD2, CD302, TRIM43B, ACVR2A, SSB, NT5C1B, MRPL19, SESTD1, NEURL3, FOXI3, SNORC, RGPD4, TGFBRAP1, NEMP2, LYG2, TPRKB, FRZB, INSIG2, KRTCAP3, STARD7, ITGAV, GPR17, RNPEPL1, GTF3C3, SPATA3, DHX57, STAM2, POLR2D, GCKR, MYO3B, STEAP3, NPHP1, TUBA4B, TSPYL6, TMEM182, ABI2, FNDC4, NMS, CCDC74B, ACKR3, BIN1, TMBIM1, THADA, PROKR1, DNMT3A, ABCB11, GALNT3, FEV, ASXL2, RNASEH1, IAH1, ZDBF2, SP3, MAL, TRAK2, TNP1, NBAS, SIX2, RALB, KIDINS220, KLHL29, TMEM214, AGXT, CRIPT, SMC6, SGPP2, KCMF1, FIGLA, EML6, EPC2, PDE11A, EN1, TTC31, FKBP7, ACTR3, MARS2, FBXO41, CERS6, B3GNT7, KCNS3, NRBP1, SEMA4C, C2orf80, WDPCP, ERBB4, RAB11FIP5, GPATCH11, RBM43, CIMIP6, MLPH, AMMECR1L, PLEKHH2, SRD5A2, DNAAF10, EMILIN1, KCNE4, INHA, CYP27C1, ANO7, SLC40A1, HADHA, HDLBP, DPY30, GRHL1, USP40, ARL4C, PNKD, HOXD11, ATF2, FN1, TCF23, IGFBP5, CTNNA2, WIPF1, ZFAND2B, ARPC2, TTC32, CD8B, PAX3, DPP4, EIF5B, SP100, STK16, ICA1L, LIMS2, SLC38A11, XPO1, ELMOD3, ARHGEF33, CCNT2, REL, PRR30, LGALSL, GRB14, SANBR, PJVK, SCN7A, KCTD18, CLIP4, LAPTM4A, TET3, NHEJ1, EVX2, DPYSL5, KYNU, ZNF512, TPO, TBC1D8, FAM171B, LOXL3, PTH2R, CCDC74A, RAB1A, STK11IP, PXDN, ACMSD, SLC23A3, NCKAP1, IWS1, ZAP70, PPP4R3B, UGGT1, DRC1, KRCC1, KIF5C, UGT1A7, CATIP, DYNC1I2, PER2, PIGF, STK36, TRIM54, RNF103, THSD7B, UNC80, NDUFB3, YPEL5, ATG4B, COL6A3, TMEM177, WDR75, RPRM, CERKL, ACP1, AUP1, MSGN1, AGAP1, ERCC3, WDR33, VWC2L, GTF2A1L, ADGRF3, FIGN, UBE2E3, SPAST, ATP6V1E2, TUBA4A, PRLH, RPS27A, CASP10, GFPT1, WDCP, DNAJC27, C2orf78, CNNM4, POU3F3, TMEM131, UBE2F, LCT, INPP5D, PPP1R7, ORC4, CAPN14, CACNB4, SPDYA, PSMD14, NEU2, CFAP65, LPIN1, SLC3A1, SP110, EDAR, CD28, ANKZF1, TUBA3E, MAP3K2, TIMCC, NIF3L1, CIRSR, MSTN, PRADC1, CYS1, SLC66A3, RTKN, GEN1, SAG, CAVIN2, MZT2A, PUS10, ZC3H8, RMND5A, REV1, STK17B, VRK2, TLX2, HAAO, GPD2, FSIP2, CYP26B1, SATB2, MREG, MGAT5, ZNF2, GAL3ST2, FBXO11, CFAP210, FOXD4L1, MFSD6, PKP4, AMER3, CCDC150, IL33R, RGPD6, PSME4, GPR35, GAREM2, SLC5A6, LMAN2L, FEZ2, RGPD1, UCN, SELENOI, SCN3A, ATP6V1B1, EIF2B4, ATP6V1C2, GALNT5, TBR1, ALPI, ANKAR, G6PC2, MDH1B, MDH1, EPAS1, GMPPA, SLC67A2, LANCL1, SNED1, QTMAN, POMC, EHBP1, ZRANB3, DNER, NABP1, IL1A, REG1A, TEX261, CSRNP3, WNT6, ANKMY1, GCFC2, IL36RN, EVA1A, RGPD5, NPPC, ANKRD53, CNGA3, PRSS56, PLEKHB2, BCS1L, ADI1, CYTIP, TTC21B, SCTR, ICOS, SCLY, MYCN, WDR43, APOB, ROCK2, HPCAL1, PLEKHA3, STRADB, C2orf68, SLC4A10, IFT172, AGBL5, MTX2, SAP130, UBR3, HNRNPA3, COPS8, METTL21A, BBS5, UGT1A10, RTN4, SUPT7L, VAX2, HES6, PCARE, GREB1, EFHD1, MMADHC, OTOF, SULT1C2, RAPH1, ADAM23, SPC25, VAMP8, IL36R, PKDCC, ZNF804A, KCNIP3, WDR35, CLEC4F, WDR12, TMEFF2, UGT1A1, ANKRD23, CWC22, TRMT61B, FBLN7, PDCD1, ADCY3, PDE6D, TMEM18, B3GNT2, CHAC2, ITM2C, RAB6D, ASB3, CHRNG, CDK15, CRYGB, MPV17, USP37, LY75, VIT, ALK, FKBP1B, STPG4, DNPEP, ASIC4, POTEE, EIF4E2, LY75-CD302, EGR4, CIMIP2C, CCDC121, ARMC9, STK39, VMA22, FBXO48, BAZ2B, IL36G, CYBRD1, SH3RF3, ST3GAL5, SPR, CPS1, SH3BP4, HOXD3, KANSL1L, HSPE1, LYG1, THUMPD2, RGPD2, POLR1B, GLS, ACVR1, FSHR, EPHA4, NUCLEOLIN, YWHAQ, AQP12A, OTX1, PFN4, SULT1C3, TACR1, CARF, UGP2, ITGA4, IKZF2, STRN, TM4SF20, IL18R1, NDUFA10, CATSPERT, COBLL1, C2orf72, SIX3, RDH14, NUP35, GORASP2, FAHD2B, OSR1, LRRFIP1, FAM228A, UGT1A6, CALCRL, ASPRV1, METAP1D, PDE1A, PEX13, NPAS2, HEATR5B, MCFD2, MFF, ITSN2, RHOQ, IL1B, RAB3GAP1, KANSL3, ACTR2, LRRTM1, ZNF514, SP5, DTNB, ALKAL2, ATG16L1, IDH1, TSLIG2, CCDC93, MATN3, NAGK, SFT2D3, ABCB6, DCAF17, TMEM169, BCL2L11, COPS7B, CNOT11, SFTPB, SPATS2L, CIAO1, STAT1, CFAP36, MBOAT2, HOXD10, CNRIP1, RBKS, BOLA3, NCOA1, NBEAL1, VIL1, SPMIP9, PLEK, TMEM37, CKAP2L, HS6ST1, AOX1, ACYP2, PELI1, TTL, COMMD1, PTCD3, TMEM17, IFT54, CCT7, CEBPZ, TAF1B, AFTPH, COPS9, PROM2, RIF1, PNO1, SLC16A14, GNLY, UGT1A4, CYP1B1, PPM1G, MAB21L4, NEU4, OSGEPL1, CAD, MRPS5, ARHGAP15, REG3G, CASP8, SH3YL1, SNTG2, TWIST2, MEIS1, MOB4, SPHKAP, CXCR4, IHH, OBSL1, EFR3B, CNOT9, RETSAT, FAM124B, STON1, FARP2, PASK, MPP4, LRP1B, HYCC2, PRKRA, RNF25, CCDC142, DYSF, HTR2B, SEMA4F, DRC11, PPM1B, CFAP221, PROC, PLEKHM3, CHCHD5, PSD4, SLC8A1, DUSP28, RESP18, GCG, SNRNP27, OTOS, TOGARAM2, CRYBA2, TFPI, GPC1, GGCX, IMMT, GALNT13, IL38, ALLC, KCNJ13, VSNL1, ACTR1B, AGPS, ACSL3, RGPD3, ITGB6, NFU1, IFIH1, DEMA1, HOXD1, CCNYL1, PCYOX1, TUBA3D, AGFG1, CDCA7, LRATD1, CRYGD, MOGAT1, FANCL, CLHC1, RNF144A, HAT1, HJURP, CD8A, CAPG, COL4A4, RASGRP3, KLHL23, SNRPG, SMPD4, LYPD6, D2HGDH, MAPRE3, GCA, GPR155, AP1S3, ETAA1, ILKAP, SF3B1, METTL5, ANAPC1, SNX17, ALS2, TGOLN2, CLASP1, SLC4A1AP, SGO2, LIPT1, BABAM2, CHRND, ATAD2B, ITGB1BP1, AAK1, ITPRID2, ERLEC1, MYT1L, PRKD3, PLA2R1, UXS1, ATP5MC3, SCN9A, KLF7, ARL6IP6, AQP12B, MPHOSPH10, ESPNL, CYP27A1, DAPL1, DGUOK, ATIC, DNAH6, PDIA6, HNRNPLL, DARS1, IL18RAP, SLC4A3, MTLN, GPR39, GPR75-ASB3, MAT2A, DAW1, SERPINE2, LIMS1, CUL3, SCRN3, ACOXL, MRPL35, NDUFS1, TMEM198, AKAP19, TMEM150A, CNNM3, VPS54, FOSL2, KLHL30, WDSUB1, FAM178B, MRPL30, THNSL2, CMKLR2, COL5A2, ATOH8, INPP1, DIS3L2, CCL20, POLR1A, ZC3H6, CCDC85A, MRPL33, ARHGAP25, IFT70A, PID1, EMX1, UBXN2A, TMEM237, MYO7B, ATG9A, CTDSP1, CYRIA, COLEC11, NGEF, MTIF2, FAM168B, IL1R2, SRSF7, KCNJ3, COX5B, IL36B, MTA3, MYL1, MRPL44, UGT1A8, CRACDL, COA5, ABCG8, CENPO, IMP4, RAB17, KLHL41, ALPP, LRPPRC, ERMN, NR4A2, MZT2B, ORMDL1, ECRG4, STON1-GTF2A1L, OR6B3, ODC1, PLGLB1, BMP10, DES, FAM110C, CHN1, PTMA, GKN1, GULP1, FBXO36, ADD2, PLB1, PTPN4, QPCT, MAP4K3, SPEG, HNMT, TP53I3, GIGYF2, ANXA4, ZNF513, MALL, PHOSPHO2, PGAP1, GPN1, FER1L5, HTRA2, PRKAG3, SFXN5, RHOB, GALM, DOK1, ACTG2, BZW1, ANKRD36B, C1QL2, CDK5R2, CAPN10, CDKL4, DUSP11, TTN, KLF11, CCDC88A, HDAC4, DNAH7, LYPD1, DCTN1, CXCR1, SUMO1, CPSF3, KCNF1, STAT4, TMEM163, EIPR1, PAIP2B, TMSB10, BOK, SPAG16, C2orf76, FZD7, TCF7L1, NFE2L2, DNAJC10, SLC20A1, CHST10, NOP58, EFEMP1, CENPA, RAMP1, CREG2, NRXN1, KHK, XRCC5

Column: 12967_2024_5921_MOESM11_ESM.xlsx-del_genes_conf_90-3q22_2_1; 12967_2024_5921_MOESM11_ESM.xlsx-del_genes_conf_90-3p22_2; 12967_2024_5921_MOESM11_ESM.xlsx-del_genes_conf_90-3q21_3; 12967_2024_5921_MOESM11_ESM.xlsx-del_genes_conf_90-3p21_31
Genes (1019): ACY1, GLYCTK, SLC51A, GBE1, UQCRC1, ITIH4, TTC21A, RBMS3, LSM3, LIPH, CCDC174, RBP2, SLC41A3, ABCC5, POC1A, DPH3, KRABD1, PRR23A, ARF4, C3orf52, SOX14, ZXDC, PLCL2, CMSS1, SHISA5, LPP, LSG1, SGO1, ERC2, ILDR1, IHO1, RTP3, OXSR1, POPDC2, DVL3, TSEN2, SLC22A14, COL8A1, EPHB1, RPL14, TNIK, RPL24, DNAJB8, IQSEC1, SLC35G2, SETMAR, AZI2, CD96, KPNA4, TRA2B, ZCWPW2, ABHD10, GK5, GPX1, ISY1, LRRC15, IQCF6, UCN2, B3GNT5, XYLB, YEATS2, RAD54L2, HYAL1, ABHD14B, SMC4, NCBP2, RPL29, GNL3, ADAMTS9, CRTAP, ELP6, HTR3D, MGLL, RRP9, PLOD2, ABHD5, CIDEC, ZNF502, PSMD2, RUVBL1, HEG1, FLNB, CLSTN2, SLC26A6, LMCD1, XXYLT1, SPTSSB, CEP63, IMPG2, SETD5, CCDC66, CLDN11, PFKFB4, MSL2, ITGB5, NSUN3, DUSP7, LRRC2, GTF2E1, ZNF80, RPL32, CYP8B1, MYRIP, GOLGB1, RFTN1, STT3B, ETV5, CACNA2D3, TRIM71, PLCD1, ACTRT3, RHO, TASOR, DTX3L, CHCHD6, BFSP2, RAB5A, EPM2AIP1, COPB2, ARMC8, LRRN1, TRAT1, GRM7, CD80, MED12L, DRD3, MANF, SENP7, RPSA, APPL1, KIF15, DNAJC19, STIMATE, PIK3CB, ACP3, VGLL4, GABRR3, LHFPL4, WDR82, PIGZ, PLSCR2, ASTE1, ABHD6, USP13, MYLK, GPR171, GUCA1C, DENND6A, CPNE9, BTD, KLHL6, MAPKAPK3, CADPS, CHCHD4, ST3GAL6, FOXL2NB, PFN2, CRYGS, PPM1L, RBM5, ABCF3, FETUB, CRIPTO, ZNF35, MAP3K13, CHDH, PYDC2, CD200R1, CD200R1L, DAG1, SI, HEMK1, P2RY13, PDCD6IP, KCNAB1, SLC49A4, FBLN2, BAP1, ZNF639, RASA2, LSAMP, FNDC3B, OR5H14, SETD2, GPR87, KLHL24, DBR1, MAP4, ITPR1, ATP2B2, CTDSPL, ACOX2, TMEM40, DOCK3, MRPL3, RTP2, TMA7, ZNF620, PCYT1A, GPR62, ARGFX, NUP210, POMGNT2, APEH, SH3BP5, ATP13A5, UBE2E1, FBXL2, CNOT10, SUCLG2, VHL, TRAIP, TNFSF10, GCSAM, TCAIM, PDZRN3, TIPARP, LARS2, CCDC80, CCDC13, SNX4, RAB43, STAG1, TIMP4, NMNAT3, CADM2, ADIPOQ, HSPBAP1, AADAC, MKRN2, CCDC54, IMPDH2, LAMP3, IL17RB, FEZF2, IGSF10, MRPL47, CMTM7, FBXW12, IL17RD, OXNAD1, NICN1, SUSD5, COMMD2, CHST2, OR5H2, C3orf38, CCR1, LRRC31, PHF7, SLC9C1, TFDP2, MLH1, BOC, CLDND1, SLC38A3, KCNMB2, KCTD6, UPK1B, LEKR1, ALDH1L1, ALCAM, BRPF1, B4GALT4, GP9, CYB561D2, FAIM, LSMEM2, TTC14, SLC12A8, ABI3BP, CLEC3B, MUC20, RPL39L, KNG1, OTOL1, HHATL, NPHP3, LMOD3, DZIP1L, COL7A1, PARP14, TPRG1, ZNF589, SLC25A20, CEP97, UBE2E2, PRRT3, UBXN7, DRC9, THOC7, HHLA2, MST1, PLCH1, UMPS, BHLHE40, ECE2, ATP6V1A, CDCP1, TATDN2, RNF123, RPN1, CCR5, ADPRH, RBM6, CLDN1, POLQ, TFRC, CP, SFMBT1, TMEM44, ZMYND10, TMEM158, LRTM1, ROPN1B, NXPE3, SS18L2, P2RY14, TM4SF19, C3orf18, TMF1, DGKG, RAP2B, MRAS, SUCNR1, DLEC1, IQCJ, RAF1, SEC22A, ZMAT3, MORC1, PPM1M, ARPC4, DCUN1D1, TAFA4, B3GALNT1, IQCF1, LRCH3, PRKAR2A, HTR3C, CNTN6, HRH1, EXOG, HGD, KALRN, SMARCC1, TWF2, RARB, TXNRD3, EBLN2, VILL, CFAP91, COX17, NBEAL2, KIF9, P4HTM, OR5H6, PROK2, IQCF5, SEMA5B, IL1RAP, EIF4A2, ROPN1, PLS1, PARP3, CEP15, EOMES, OSBPL10, C3orf70, VWA5B2, SLC15A2, CCDC50, CPN2, RFC4, CTNNB1, TMEM45A, GLT8D1, ZNF501, NR1I2, LIMD1, NR1D2, EPHB3, NRROS, SCN10A, AGTR1, MRPS25, DNAH12, DNAJB11, CCNL1, NKIRAS1, XCR1, NIT2, ROBO2, TMEM89, SPICE1, ROBO1, MON1A, LRRFIP2, CRELD1, MAP6D1, TOPBP1, FXR1, SELENOT, PDCD10, MME, EAF1, SERPINI1, DYNC1LI1, TRAK1, RFT1, BTLA, PXYLP1, PLSCR4, NGLY1, CISH, RAB6B, GHSR, TRMT10C, MTMR14, VEPH1, PHLDB2, SCAP, ZNF148, HLTF, TMEM207, TOPAZ1, PTPN23, FRMD4B, MIX23, PTH1R, CD86, ATP2C1, HTR1F, CLDN16, TMEM212, USP4, EXOSC7, TM4SF4, GLB1, HACD2, CFAP100, MAGI1, RHOA, PPARG, ARL6, DNASE1L3, TAGLN3, GALNT15, KBTBD12, BCL6, MBNL1, RIOX2, CNTN4, EFCC1, TRANK1, MYL3, GPR160, ATP1B3, NR2C2, PRKCI, KLHL40, RPL35A, DCAF1, CCDC51, ZDHHC3, DIPK2A, CFAP20DC, UQCC5, CCRL2, WDR48, DNAH1, CHL1, RETNLB, SYN2, STX19, PIK3CA, ATG7, FRG2C, TMPRSS7, DLG1, SEMA3F, SERP1, TRIM59, HYAL2, PRR23B, PLAAT1, CNTN3, SLC6A1, OGG1, TIGIT, GNB4, USP19, HACL1, ALG3, LYZL4, PDIA5, TMEM115, ISY1-RAB43, HYAL3, UTS2B, IRAK2, HTR3E, IQCF3, GPR149, CPB1, TOP2B, ATP13A4, AADACL2, FAM43A, ARPP21, UBA7, RASSF1, ESYT3, LRRC3B, MCM2, TBL1XR1, CIP2A, ZNF197, RABL3, TMEM43, SLCO2A1, MYNN, ACVR2B, PRSS50, DNAJC13, OPA1, CEP19, ZDHHC19, CDV3, ACAD9, RAD18, PCOLCE2, WDR53, CCDC71, OR5K4, AHSG, FAM194C, DPPA2, IGF2BP2, PLSCR5, CASR, TSC22D2, MFSD1, SENP5, IQCB1, CCR3, SLC25A26, PPP4R2, ATP13A3, CEP70, ZBTB20, STAB1, EIF4E3, ADGRG7, SATB1, IL17RE, PBRM1, PCBP4, KPNA1, C3orf49, GOLGA4, MISO1, CMTM8, SLC6A20, TRIM42, ZNF619, GXYLT2, GPR27, SIDT1, FHIT, BSN, SPINK8, TM4SF18, IP6K2, SKIL, TP63, NDUFB4, RPP14, SLC25A36, RMP64, CACNA2D2, ABHD14A, OR5K3, ZKSCAN7, ZBTB47, GRK7, ARIH2, KLF15, SENP2, PIK3R4, CAPN7, ANO10, TAFA1, CCK, KCNMB3, NCEH1, VPS8, SLC9A9, ANAPC13, COPG1, SPCS1, DHX30, PARL, MRPS22, GHRL, SAMD7, ARL8B, JAGN1, SLMAP, PDE12, GMPS, SLC7A14, THUMPD3, CGGBP1, PLSCR1, SEMA3B, NEK11, LRRC34, SOX2, TNK2, ZNF445, XPC, TPRA1, COLQ, RNF13, PLA1A, KAT2B, SYNPR, XIRP1, GTPBP8, ABHD14A-ACY1, PAQR9, TRH, BCHE, NDUFAF3, RAB7A, FAM3D, MBD4, DALRD3, KIAA1143, A4GNT, SPSB4, SLC25A38, TMIE, EIF2A, EDEM1, ACAD11, BBX, CPA3, UBA5, CMTM6, WDR6, MECOM, FYCO1, TMEM39A, ANKUB1, CELSR3, USF3, HES1, MUC4, PARP9, SLC4A7, TRNT1, CSTA, CCR9, PLXND1, H1-8, NMD3, GSK3B, FBXO45, PSMD6, PHC3, EMC3, ULK4, MITF, GPR156, HMCES, GOLIM4, SLC22A13, THRB, IQCJ-SCHIP1, OR5K1, CX3CR1, CSRNP1, WDR49, DZIP3, FSTL1, PLXNB1, FAM162A, KBTBD8, TUSC2, C3orf80, P3H2, DHX36, GAP43, ITIH1, COL6A5, NAA50, EPHA3, CXCR6, TCTA, NCK1, HRG, LRRIQ4, ZNF860, TMEM41A, ATRIP, SPATA16, WDR5B, SNTN, RBSN, KLHDC8B, SIAH2, FGD5, NKTR, TGFBR2, LRIG1, CCR8, LMLN, IFT57, NFKBIZ, LNP1, ARHGEF3, QTRT2, AMT, GMPPB, LAMB2, EIF4G1, P2RY1, IFRD2, ARPC4-TTLL3, CAV3, WWTR1, ADCY5, EPHA6, ARL13B, NME6, GADL1, MYD88, HPS3, EFCAB12, THPO, NCKIPSD, CD47, PP2D1, SLC6A11, EIF5A2, ZBBX, ECT2, NEK10, ZBED2, ZNF660, CAND2, CLRN1, RTP1, SRPRB, ERICH6, ZNF621, UROC1, NT5DC2, FANCD2OS, STIMATE-MUSTN1, PARP15, SCHIP1, C3orf22, PCNP, PODXL2, DCLK3, TLR9, SELENOK, RARRES1, CLCN2, VGLL3, TADA3, ALAS1, VIPR1, RYBP, TIMMDC1, POLR2H, WNT7A, ACAA1, PTPRG, EEFSEC, SHQ1, CHST13, CDC25A, ATXN7, GYG1, SSUH2, PLXNA1, LZTFL1, CAMK1, GRM2, FILIP1L, IFT80, ARHGAP31, U2SURP, PAK2, FOXL2, EAF2, GRAMD1C, GPR15, SCN5A, HCLS1, NME9, SCN11A, ATG3, CAMK2N2, FAM131A, PRICKLE2, NISCH, MAGEF1, MUC13, TREX1, SHOX2, IGSF11, CCDC191, P2RY12, PROS1, RBP1, DCP1A, SERPINI2, ARHGEF26, SLC33A1, RSRC1, SLC2A2, ARL6IP5, CMC1, TM4SF1, EIF1B, CPOX, CD200, IQCF2, EOGT, ASB14, IL5RA, ZNF654, ZNF385D, PCCB, ATP11B, PLCXD2, GRIP2, DPPA4, OR5AC2, ZBTB38, COL6A6, TBC1D23, MCCC1, CCDC14, CCR2, MCF2L2, CHRD, ZNF717, RPL22L1, H1-10, FANCD2, CCDC12, CDHR4, TFG, LTF, ACTL6A, CSPG5, SACM1L, ABTB1, TTLL3, NECTIN3, ARL14, ACAP2, QRICH1, GORASP1, NLGN1, DCBLD2, GNAI2, IL17RC, PXK, OSTN, RNF168, DHFR2, TMCC1, ZIC4, POGLUT1, SLC35A5, OXSM, UBA3, ZPLD1, HDAC11, UBP1, CLDN18, CCR4, SEC22C, TMEM108, PTX3, HIGD1A, GFM1, GPD1L, PRR23C, MASP1, TRPC1, GASK1A, APOD, TBCCD1, FOXP1, AMOTL2, OR5K2, BDH1, ST6GAL1, OXTR, NUDT16, EIF2B5, TNNC1, SEC62, NEK4, ANKRD28, OSBPL11, SEC13, MELTF, ITGA9, STAC, ZDHHC23, SRGAP3, PLD1, IL12A, RPL15, NAALADL2, CNBP, KCNH8, KLHL18, CAMP, IL20RB, TBC1D5, RBM15B, SST, XRN1, TEX55, IFT122, MOBP, TOMM70, CACNA1D, CFAP92, EFHB, WNT5A, ALG1L2, NDUFB5, SLC6A6, SSR3, RUBCN, MYH15, MST1R, ACTR8, ENTPD3, TAMM41, SEC61A1, MFN1, RNF7, FBXO40, PEX5L, ATR, CRBN, RPUSD3, SMCO1, CHMP2B, C3orf62, FAM107A, ZBTB11, AP2M1, ALS2CL, MUSTN1, HESX1, TMEM42, LXN, PDHB, POU1F1, TMPPE, EHHADH, OR5H15, METTL6, LRRC58, SNRK, PIGX, RTP4, CPNE4, ZIC1, PPP1R2, BRK1, FYTTD1, TKT, STXBP5L, ITIH3, TEX264, OR5H1, GMNC, NPRL2, PPP2R3A, SEMA3G, INKA1, GNAT1, MLF1, GATA2, CBLB, SLITRK3, MB21D2, SUMF1, TGM4, DYNLT2B, IP6K1, CAMKV, CLASP2, TF, CFAP44, KY, GP5, PRKCD, RYK, SPATA12, FGF12, DAZL, AMIGO3, CCDC39, ZNF662

Column: 12967_2024_5921_MOESM11_ESM.xlsx-del_genes_conf_90-4p16_1_1; 12967_2024_5921_MOESM11_ESM.xlsx-del_genes_conf_90-4q13_2; 12967_2024_5921_MOESM11_ESM.xlsx-del_genes_conf_90-4q13_2_1
Genes (705): STAP1, GAR1, SLC10A7, ENPP6, RAPGEF2, INTU, LRIT3, CABS1, SMIM43, UFSP2, TMEM144, TMEM33, BLOC1S4, CXCL11, GUF1, TMEM150C, MAN2B2, JCHAIN, ARHGAP24, GNRHR, MND1, STX18, ADH1A, HPGD, HOPX, RELL1, ARHGAP10, ZNF718, RNF212, ARFIP1, PRR27, GK3, ABCG2, KIAA0232, WDR19, SH3D19, USP17L2, DSPP, TMPRSS11A, GK2, APBB2, CCDC158, SPMIP2, DAPP1, PDHA2, BBS12, WWC2, ASPNAT, C4orf46, SCOC, MRFAP1L1, FAM47E-STBD1, RGS12, FABP2, BEND4, GRXCR1, PAICS, CTSO, ACSL1, FAM114A1, ZFYVE28, ADAD1, CLCN3, CXCL2, AADAT, ZNF827, SMR3A, BOD1L1, TRPC3, NUDT6, CDS1, ANK2, PLA2G12A, MAML3, CISD2, PALLD, AMBN, LNX1, CLDN22, SPATA18, SNCA, INPP4B, MGARP, FRG1, PITX2, MFAP3L, CPEB2, SDAD1, ENOPH1, LARP1B, YIPF7, UGT2B11, C4orf51, INTS12, ZNF141, RASSF6, ASB5, ING2, FRAS1, TSPAN5, CLRN2, GAK, SPATA4, EMCN, GLRB, RNF175, NAA15, SCFD2, HERC5, ADH7, PDE5A, PPA2, NPNT, NEIL3, UCHL1, CSN2, ADH6, AFF1, CFAP96, TMEM192, CDKL2, ODAM, ENAM, OCIAD2, AGA, HERC6, KLHL5, TNIP3, AFM, NUDT9, F11, PPID, ETNPPL, CFAP184, ELF2, PRKG2, SPARCL1, SCRG1, TMEM175, MXD4, LSM6, CORIN, SNX25, UBE2D3, CENPC, KLB, MOB1B, KLHL2, HSD17B11, BMP2K, LGI2, LCORL, PF4, UGT2B17, TRIM60, SYNPO2, MSMO1, SLBP, CXCL6, PHOX2B, TRAM1L1, UGT2B28, EPHA5, SEC24B, SLC25A31, FGFBP2, SLC75A1, PRSS12, PAQR3, DGKQ, COPS4, CHRNA9, TRAPPC11, TBC1D19, NFXL1, CHIC2, FBXL5, PRIMPOL, GALNTL6, MEPE, SLC34A2, BTC, CEP44, STATH, NPY1R, WFS1, STPG2, KLHL8, NOP14, RBM46, TMEM128, SPINK2, USP38, TRIM61, LRP2BP, CC2D2A, MAB21L2, RPL34, ZNF732, PDE6B, MAP9, UGT2B4, TMEM154, VEGFC, CENPU, HS3ST1, PPEF2, IL2, RNF150, COQ2, GYPB, EDNRA, ABLIM2, CPE, UGT2B10, ATP8A1, ANKRD37, OPRPN, ART3, PTTG2, CPZ, RBM47, GASK1B, HELT, PPP2R2C, PROM1, HMGB2, GPM6A, MAD2L1, DDX60, CAMK2D, CCDC110, HSPA4L, STK32B, UGT8, TDO2, MAEA, GBA3, LIAS, MUC7, RCHY1, NEUROG2, ANKRD50, CFI, KCNIP4, REST, SGMS2, TNIP2, FAT4, CLDN24, FAM184B, RNF4, SYT16, CCNA2, NEK1, ANTXR2, PLAC8, ATOH1, SOD3, SEL1L3, TBCK, EVC, UGT2A1, BST1, AREG, TLR10, PCDH10, CXCL1, SLC9B2, POLR2B, ADAM29, C4orf36, OSTC, RAP1GDS1, TMEM156, CFAP299, TXK, CCKAR, MANBA, LETM1, SCARB2, FGFR3, UGT2A2, TMEM129, BMPR1B, HGFAC, SLAIN2, FIP1L1, HHIP, FSTL5, PDS5A, ANXA5, UGT2B15, UGT2B7, FGG, GPR78, TET2, KCTD8, SMIM20, ANKRD17, DHX15, SPON2, EXOSC9, TRMT44, PPAT, ARLN, RRH, ELMOD2, ZNF518B, DCUN1D4, WDFY3, NOA1, SH3RF1, ATP10D, TBC1D9, DCAF4L1, ENPEP, TRMT10A, EVC2, FAT1, FAM193A, CASP3, FAM47E, TKTL2, GUCY1B1, NPY5R, CPLX1, RFC1, FDCSP, ZFP42, HSD17B13, DNAJB14, GUCY1A1, SH3TC1, C1QTNF7, CASP6, FHDC1, HAUS3, RAB28, PLK4, SLC2A9, PDLIM3, SMIM14, ABHD18, PARM1, PTPN13, TMEM184C, TLR1, THAP9, UGT2A3, LYAR, SORBS2, MCUB, DDX60L, FNIP2, RASGEF1B, ZCCHC4, SAP30, EPGN, USO1, ANXA3, RPL9, PGRMC2, NSG1, HPSE, CCDC149, MMRN1, C4orf17, HTN1, TMPRSS11E, CCNG2, HTT, BANK1, TECRL, UNC5C, PRMT9, AFAP1, FAM13A, TMEM131L, LIMCH1, GABRG1, PDGFC, MYL5, STIM2, DEFB131A, NICOL1, MSX1, PSAPL1, NSUN7, MRFAP1, EGF, ARL9, FAM241A, CSN3, SPP1, SEC24D, TMPRSS11B, TBC1D1, CLOCK, ALB, RWDD4, PGCKA1, SPOCK3, AFG2A, NELFA, FRYL, PCDH18, HPF1, HMX1, PF4V1, RBPJ, MED28, UTP3, PABPC4L, SLC25A4, AFP, PPBP, DKK2, IGFBP7, NSD2, UCP1, HPGDS, ARHGEF38, NOAZFP, TBC1D14, PIGG, UBE2K, FGF2, CLGN, SLC10A6, CYTL1, PDCL2, HNRNPDL, SRP72, IL21, MRPL1, CNOT6L, EIF4E, ANAPC10, CENPE, GAB1, BBS7, GABRB1, ABCE1, PKD2, ZBED11, NAAA, LRRC66, ADH4, CXCL10, NAP1L5, DCHS2, KIT, MAPK10, NWD2, TRIML2, GSTCD, CSN1S1, TACR3, SLC49A3, GPRIN3, WDR1, SGCB, H2AZ1, TMA16, FREM3, CWH43, PGM2, GSX2, MYOZ2, ASIC5, PAPSS1, TRIML1, DDIT4L, TLR3, TIGD2, HTN3, NPFFR2, FGA, HNRNPD, ARSJ, MFSD8, SH3BP2, AP1AR, CXXC4, TLR6, TTC29, NIPAL1, IL15, FGFRL1, DCLK2, UGDH, SMAD1, CRMP1, SLC30A9, MMAA, SRD5A3, ATP5ME, RUFY3, S100P, ERVMER34-1, CEP135, MTTP, TIGD4, FHIP1A, GRPEL1, GYPE, DCAF16, YTHDC1, LDB2, ZNF595, SHROOM3, ODAPH, CXCL9, CXCL5, TMPRSS11D, HAND2, GABRA2, KLF3, POLN, TEC, PI4K2B, CNGA1, TAPT1, ADD1, GABRA4, CCSER1, NDNF, METTL14, ANAPC4, EXOC1, FBXW7, NDUFC1, PRSS48, METAP1, GRK4, LAP3, USP17L5, NKX3-2, MTHFD2L, GRIA2, SLC39A8, SMARCAD1, SLIT2, LARP7, ACOX3, KDR, NOCT, HERC3, CXCL3, RXFP1, SHISA3, FGFBP1, ADAMTS3, BDH2, ZAR1, LEF1, FAM53A, SORCS2, COMMD8, NR3C2, NDST4, QRFPR, PCGF3, TMEM165, PIGY, GYPA, TMPRSS11F, DRD5, PLRG1, CD38, WDR17, USP46, STBD1, NKX6-1, USP53, TIFA, C4orf33, DOK7, CCNI, HADH, FRG2, GALNT7, MRPS18C, BLTP1, CXCL13, SETD7, IDUA, PPP3CA, CYP2U1, ZNF721, PPARGC1A, GLRA3, HELQ, THAP6, NMU, ETFDH, LAMTOR3, CDKN2AIP, TACC3, SLC7A11, KLKB1, UBA6, NFKB1, ALPK1, JAKMIP1, FGB, OCIAD1, ABRAXAS1, LRBA, AIMP1, PDLIM5, SPRY1, RPS3A, GC, PCDH7, COL25A1, SULT1B1, TLR2, N4BP2, AMTN, CLNK, CXCL8, SMARCA5, COX18, RAB33B, NAA11, ELOVL6, DCK, NCAPG, UVSSA, IBSP, ZBTB49, MGST2, CYP4V2, OTOP1, EREG, SULT1E1, BMP3, ADH1C, G3BP2, DTHD1, AASDH, ADGRL3, OTUD4, SFRP2, NAF1, SLC26A1, SEPSECS, SLC9B1, ADH1B, PDGFRA, FAM149A, TADA2B, RASL11B, SEC31A, FBXO8, ZGRF1, PPM1K, SMR3B, GRID2, QDPR, NUP54, NDST3, POU4F2, PRDM8, GNPDA2, ADGRA3, SCD5, GATB, CTBP1, DMP1, SOWAHB, MTNR1A, ANXA10, SEPTIN11, JADE1, LIN54, SLC4A4, COX7B2, IRF2, CFAP97, NPY2R, ARAP2, SCLT1, CBR4, HTRA3, FGF5, RHOH, LRPAP1, DCTD, PACRGL, STOX2, MSANTD1, CRACD, SPCS3, DUX4, SLC10A4, ADH5, GRSF1, ADRA2C, PRDM5, LRAT, TRIM2, TLL1
